Paper: PMC3403696
Gene lists read by software from the paper's tables and supplementary files (Rummagene). Names were converted to human gene symbols, whatever the organism studied; row order is not kept.

Column: v1.xml-Table_2-Gene_or_Chromosome
Genes (22): ATG16L1, CCR6, CDKAL1, EMSY, ICOSLG, IL12B, IL23R, IRGM, ITLN1, JAK2, LACC1, MST1, MUC19, NKX2-3, NOD2, ORMDL3, PTGER4, PTPN2, PTPN22, STAT3, TNFSF15, ZNF365
